Paper: PMC13710041
Gene lists read by software from the paper's tables and supplementary files (Rummagene). Names were converted to human gene symbols, whatever the organism studied; row order is not kept.

Column: Table2.xlsx-Sheet1-Table_S2_WGCNA_black_model_of_Kinic-associated_shared_DEGs_in_GSE38417
Genes (94): RHOBTB3 TOGARAM1 FKTN LMCD1 TET1 SLC16A5 DAAM2 FAM43A UPP1 ABLIM1 DCLRE1A TNFRSF12A SLC7A8 NDRG4 WDR46 FYTTD1 GLRX2 CPAMD8 ADAT1 POLR3A ARK2N SLC26A11 ROBO1 AGO3 ZFP82 INTS7 SAMHD1 ABCC1 POU5F1B DNAJA4 DNAJC12 AGT PRKCA SNN VPS72 PFN2 ZXDA TYW5 DIAPH1 MPRIP RELB PRKD3 HSP90AB1 BLOC1S2 FAM222B RNPEP ATP5PF HOXC5 ELF2 NINJ2 BTN3A1 KIAA0513 LARGE1 GTF3A SLC14A1 YOD1 RNF115 SLC24A3 MMADHC LRP11 IFIT1 WDR25 IL31RA NCOA4 SMARCD1 RRAS2 SIK3 ELL2 ANK3 DDIT4L SLC4A4 CAT ATP10D XIRP1 DNLZ P2RX5 UBA6 SLF2 HTATIP2 WIPF3 NREP SELENOS DPH2 CCDC86 SHB IBSP ICMT COL21A1 ITGAE CALU YWHAG RAB40B USP18 WIPI1

Column: Table3.xlsx-Sheet1-Table_S3_WGCNA_Green_model_of_mast-associated_shared_DEGs_in_GSE109178
Genes (811): ZER1 HLA-DPB1 SLC15A3 MS4A6A REEP1 IGFLR1 MYH1 CFH PLEKHO1 RYR1 AP2S1 UBE2S LYN CAPN3 VIM RBX1 ADA2 ALOX5AP PIEZO1 GSTM4 FOLR2 TBC1D16 RBBP4 C1orf21 CRIP2 MRPL48 MAP3K11 FN1 TBCB TPSB2 DNAJA3 IRS2 ALDH1A3 ANKRD28 SERPINE2 CNDP2 COL15A1 ULK1 SLC29A2 PLEKHF1 BANF1 GOT2 MRPL33 ADAMTS1 SIGLEC1 IL10RA LIMCH1 UCKL1 MYL11 CALU MGLL IDE PTPRK MLYCD RPL41 CRISPLD2 EGLN1 SOX21 TNFRSF1B PRSS23 DLK1 DENND2B MYDGF SERPING1 CAPN7 CD44 SLC20A2 COX6A1 NPC2 TREM2 GALNT7 HOXC10 SERPINF1 CHRNA1 MS4A4A STIMATE PITRM1 RRAGC PLXNA1 SCPEP1 NFKBIA PCBP1 GPX1 ITGA7 SSR4 CHRDL1 PLTP COL6A3 MTERF4 A2M FMNL1 PARP4 SAT1 ABCC2 FCGR2B ST6GALNAC2 CRIP1 THEMIS2 ZNF207 JAM3 SCN4A TUBB2A CTSH ACACB PLXDC1 ABL1 PREPL MACF1 TUBA1B MYOF HBEGF CYFIP1 PFN1 IFNGR2 CD163 HPN ADAP2 AKT1 FTL AHNAK2 HADHA FGFR4 FKBP9 GADD45A PXDN E2F3 PBX1 DHCR24 MCUB HLA-DPA1 PRUNE2 MXRA5 PTPRE ASPN TGFB1 CYP2J2 PRIM1 CD14 PSAP SLC38A1 CKS1B SULF1 CDK18 CEBPD IP6K2 BASP1 SYNM MCTP1 BTBD2 COL6A1 PRKAR2A FBP2 IRF8 TRIP4 TNFAIP8 PIP4K2A RPS18 P2RX4 PHKG1 PPP1R14B UNC13B SFRP4 PPIH VASH2 BCL7A CSTB BRSK2 SHC1 TGM5 CFLAR SGCE RGS2 PDK4 CEPT1 CYP1B1 VAMP8 STAB1 JPT1 CRKL BCL6 ARRB2 RHOC PABPC3 FOXRED2 GANAB RBM47 SCUBE2 TRIM32 ACTC1 TAPBP PLAU SPP1 PYCARD ATP2B2 MFAP2 CLEC10A THBS3 COL1A1 VCAN OPA1 SRSF6 CKB COL4A2 TNFSF13 CD24 ECHDC2 SETD5 LAMA5 CACNG1 CAMK2A FZD6 RPL11 CNBP TIMP1 DYNLL1 SAP130 SPARCL1 CPVL PLP2 SERPINH1 ATP1A2 ADCY7 PRMT5 LGALS3 LUM SNX6 BST2 MMP2 BCAP31 DCN MGP MAGED2 RAC2 APLNR GPD1 CAPNS1 LGALS9 BACE2 THBS1 SETD3 CAMK2N1 ANXA6 HNMT CTSB PRCP MOB4 MAN1A1 RPL27A CALCOCO2 COQ8A FLNC FCGRT PLXNB2 EEF1A2 EIF3D CD93 HLA-DQB1 CAPG H2AC6 ARPP21 SAMM50 GNMT DBN1 ATP9A RPLP0 UPK3A RNH1 PAIP2B S100A11 NFE2L1 ACP5 GNAI2 ADCY2 LGALS3BP FBLN5 NCF4 HCK CYBC1 H1-2 TMSB4X TUBA4A CYBA IQGAP2 TIMP2 MSRB1 EVI2B NID2 DNAJC7 MVP DMD GPATCH8 DLST CTSD RPS4Y1 TPST1 MYH9 HLA-DMA EMCN NTAN1 NONO PEA15 ATP1B3 CLEC7A C1QA VDAC3 HSP90AB1 SELENOP RAB31 P3H1 SUPV3L1 VSIG4 JAG1 CNN3 VASH1 S100A13 NLRX1 FZD10 TIMM8B ELN CTSO TMOD1 LILRB2 NRDC TMSB10 ADRA2A MAST3 SPARC HSP90B1 LAMB2 THBS4 TUBA1C HLA-DRA RNASET2 RBP1 PDGFRL VWA5A PRDX6 PTTG1IP PTPRC TSPO KANK2 PHKA1 APLP2 LAMA2 ENO3 GTF2IRD1 SUSD6 KIF13B GBF1 IFNGR1 LAMC1 KDM5D MAP7D1 TUBA1A CAPN2 FKBP5 RPP14 TXNIP DDIT4 CALHM2 CCDC86 TRMT5 RHOG NOTCH2 PFKFB1 CD52 BBLN MYL12B USO1 PCOLCE FHL3 GYS1 KAT6B CD37 KIF3B CEBPB TPSAB1 PABPC1 EMP3 CDK4 CSK FSTL1 SCRN1 TCIRG1 CXCL14 APOD MXI1 PSMB7 SH3BGRL3 SH2B2 PANX1 DRG1 LEPROTL1 ABCF1 AMPD2 ERP29 PLSCR1 ATP8B4 MYO1F C1S SPOCK1 PLXND1 HSPB3 CRYL1 ANKRD1 C1R H2BC21 CD63 RPN1 OLFML3 RHOB FMO1 LDB3 DLGAP4 C7 FXYD6 TUBB TBXAS1 EVI2A ATP2A1 ATP1A1 RPS3 IER3 NCAM1 TDO2 SERPINA3 ARPC5 TMEM45A SAE1 MYL5 SCT MYOT GADD45G MYH3 IRAK1 RAB13 ERAP2 CHAF1B FCER1G TMEM214 PEX5 LASP1 PUDP SLC30A1 IGFBP4 MXRA7 ATP1B1 MCRS1 PLD3 LAMP1 FIBP RIPOR2 COL4A3 TYROBP FCGR2A SSR2 ENTREP1 COL18A1 MFAP4 ITGAM CTSC TNC MFN2 TPPP3 FRZB ZFP36L2 THTPA RASSF2 ILRUN MYOM2 UBAP1 COL14A1 ZBTB16 CHSY1 SMS GPR75 MAN1C1 PDIA4 IFI16 INPPL1 C3 EEF2 PAPSS1 HMOX1 HTRA1 MAPT CD81 THBS2 SQSTM1 ART3 CAMK2G ISLR MFSD1 TMX1 PIEZO2 ITIH4 PDXK ICMT JAM2 FOXO3 COX10 SLC4A2 S100A2 BGN SFMBT1 ANGPTL2 PPIA GRN LGALS1 TRO SPSB3 HLA-DQA1 LAPTM5 ARHGDIB ENSA NOTCH2NLA CALR GPC3 ABCD1 ADAM10 PBX3 ENO1 ANXA2 COL5A2 ADGRA2 RPAP1 PFKM INSR MAN2B1 JUN FHL2 FBXO46 PLEKHA4 MYL6 CTSS ITGAE PLPPR4 CMTM6 LGALSL TUBB4B C3AR1 TGFBI LOXL1 P2RX5 POSTN FRS3 COL5A3 PLA2G2A BHLHE40 SLC7A7 ST6GALNAC4 TSC22D3 TUBB6 ACTN2 MANF RNF123 PENK NBL1 MYOZ1 NECAP2 LIPA TNNT2 S100A10 SRRD FKBP11 ARPC1B SPATS2L DDN PRKG1 RPL3L ZNF24 VCAM1 RNASE6 PPP3CB USP9Y CLIC1 IL11RA PDIA3 DUSP22 FAP CORO1A HBQ1 OLFML2B TNFRSF1A RAP2B GPSM2 CYRIA NHP2 SRGN MNDA PPIB DMPK GOLGA8A SCAPER SLC1A4 AGT HLA-DMB GPRASP1 USP18 GPNMB TEX2 KLHL26 ACVR2B CTSK DUSP1 NES RASSF4 CD248 PRKAB2 APOE COL5A1 FBN1 RAB8A PLA2G15 TGFBR2 HMGA1 TMEM176B SDR39U1 COL3A1 CBX7 SLC25A20 EDN3 SESN1 MYBPC1 ITGB2 APOC1 CFL1 WDR44 CLUH THNSL2 ALDH1L1 MIF SRPX LGMN PGAM1 COL4A1 GOLM1 CD99 DOK2 CFI MBTPS1 BTG1 NCF2 EMC3 COL1A2 C1QB S100A6 ITGB1BP2 NAGK DOCK2 EFEMP2 KAT5 ROBO1 FAM110B CXCL12 TSC1 FABP5 ITM2B GUK1 CCL2 BCAS3 RPS25 FYN LY96 CAPN6 C2CD2 HADHB CILP CD74 DDAH2 MAPKAPK3 DCHS1 CDKN1A PEX11A PLIN3 COL6A2 GMFG LSP1 COTL1 KCNH2 CLIC4 OSBP CYB5R3 HMGCS2 YBX3 CDC42SE1 AMFR NFIX MAOB MYL4 LRRC8D MRC1 GMFB PCNT PRR13 EPB41L3 CBX5 VKORC1 MAPRE1 ANXA1 KIAA0930 FAT1 PPFIA4 TLE1 AANAT CLTCL1 PTMA NCALD PRR5 SLC25A6 IL17B MMP9 GLT8D2 GPR137B EZR JUP SUOX NAV2 SCN1B ACTB ESYT1 TRIP10 CAP1 STMN2 HSPB7 MAP3K5 PROS1 PNRC1 ROCK1 U2AF1 IGFBP7 MYH8 PNMA8A C1QTNF3 CNKSR1 SEC61A1 HSPA2 SLC25A5 LRRC17 SEC61B CNP FAN1 CAVIN3 CSRP3 CTNNB1 TAGLN2 SLC38A10 EVL EHD4 BEX3 ARB2A MYL1 MYL9 DMBT1 ARID5B EFEMP1 DPT TRIM38 EFHD2 EIF6 SLC41A3 EIF1 SVIL ARG2 OSMR GRM2 XPO4 EIF4B MYL6B STK39 MYBPH UBC ERGIC3 EIF2S3 ADIPOR2 SDCBP PPT1 C1orf54 FAM50B GUSB CST3 CRY2 ARHGEF6 RNASE1 IL1R1 CSDE1 CREBL2 S100A4 CSF1R MYOG LYZ ANXA5 PGLS OGFOD1 MICAL1 LITAF GLUL TOB2 TRAF5 TUBB3 UCP2 AXL THY1 ANKRD10 FOXN3 NME1 COL16A1 SLN TNFRSF21 CLEC2B AQP4

Column: Table4.xlsx-Sheet_1-Table_S4_Identification_of_KM-associated_shared_DEGs
Genes (802): SESN1 TEX2 RAB13 NECAP2 IFNGR2 SCUBE2 CYFIP1 ADCY7 PCNT BGN SUSD6 FABP5 PPP1R14B RPL27A CAPN7 CTNNB1 PHKA1 DENND2B TUBB4B PLEKHF1 HMGA1 CTSD CRKL EFEMP1 HSPB3 IL17B TRO GPNMB MXRA7 ISLR GPC3 PGAM1 HSPA2 GMFB NTAN1 CD37 APOD COX6A1 IGFLR1 GOLM1 MANF TXNIP SH2B2 CYB5R3 IP6K2 SGCE C1QB DMD MYH9 MFN2 C1orf54 RAC2 CBX7 BASP1 MXI1 RBX1 ARHGEF6 RBP1 SAP130 SERPINF1 SFRP4 ARHGDIB MSRB1 FXYD6 CXCL14 CNN3 CAP1 ADIPOR2 TUBB3 SUPV3L1 CSDE1 NOTCH2NLA FCGR2A EIF6 HLA-DRA RPN1 UCKL1 NPC2 DUSP22 INSR DDAH2 HOXC10 RIPOR2 TNFAIP8 PLIN3 MAN1A1 PTTG1IP EFHD2 TNNT2 PFKFB1 PPT1 HADHA CKS1B THNSL2 RPS3 BRSK2 ADCY2 MYOM2 PEA15 TIMP2 IL11RA TPPP3 TNFSF13 CTSC SCN1B CALHM2 PHKG1 SLC38A1 AANAT GMFG MYL12B UNC13B DCN SQSTM1 PBX1 CFH ANXA2 PDIA4 YBX3 MYL6 ART3 CSK PRKG1 PLP2 CDKN1A HBQ1 MNDA ADAP2 ANXA6 FAM50B GPX1 MBTPS1 CD99 LASP1 SPOCK1 MICAL1 GADD45A SH3BGRL3 MYOZ1 TSC22D3 TBCB ADGRA2 ADAMTS1 TUBA1B GOLGA8A TUBB CD44 RPLP0 LRRC17 ENTREP1 LITAF EVI2B SERPING1 SLC1A4 MFSD1 RBBP4 EIF2S3 MRPL48 ASPN GRM2 PEX11A NCAM1 ACTN2 PTPRE SOX21 PLEKHO1 PPIH MAST3 IGFBP4 PDXK KCNH2 SHC1 GADD45G RHOC VAMP8 USO1 ENO3 SDCBP SSR2 CNKSR1 EZR ITGB2 ZNF24 PGLS C3AR1 ITIH4 MTERF4 ATP9A SCRN1 OSMR CAMK2A HLA-DMB TGFB1 FAP NONO ACTC1 CRYL1 FAT1 SAE1 MVP S100A11 DNAJA3 ABCC2 DLK1 MFAP2 RAB8A CHRDL1 GNMT GPR137B SSR4 TNFRSF1A MGP NAV2 RNASE6 GSTM4 CD163 SLC25A5 CFI GNAI2 ITM2B MOB4 RRAGC IL10RA PCOLCE IL1R1 ATP1A1 XPO4 PYCARD S100A6 TSC1 THBS4 PABPC1 LAMA2 CLEC2B VKORC1 CSF1R DOCK2 FCGRT SLC25A20 CTSO TMX1 OSBP ERP29 ELN AXL CLUH COL3A1 ATP8B4 COTL1 MRPL33 ABCD1 VSIG4 HLA-DPA1 EFEMP2 MMP9 SLC7A7 FAM110B RYR1 RPS25 PRDX6 POSTN PCBP1 ACTB CAPN3 COL6A2 SFMBT1 MYOG PLXND1 FMNL1 FHL3 RPP14 CLTCL1 SPP1 SNX6 PSMB7 IRAK1 ACVR2B PPFIA4 OGFOD1 RAP2B APOC1 AMPD2 DLST HLA-DQB1 TPSAB1 TGFBR2 DPT HMOX1 ILRUN HBEGF FBXO46 PRR13 MYH3 NID2 ADAM10 SELENOP ADRA2A SRRD TAGLN2 ANXA5 BCL7A RNASE1 CD74 SETD5 TMSB10 FMO1 ESYT1 CFL1 SLC41A3 RPAP1 COL18A1 S100A2 MYL4 LIPA PRMT5 RPS4Y1 CRIP1 CBX5 P2RX4 EVI2A S100A10 STK39 JUN SLN ECHDC2 PAPSS1 RHOG EVL LAMP1 FOXRED2 LGALS1 TUBA1A PDIA3 FTL FN1 CYRIA PNRC1 CD248 KANK2 EDN3 DHCR24 CACNG1 LYN BCAS3 EMP3 LUM SRPX RPL11 PDGFRL UCP2 SPARC FOXN3 TRIP4 KLHL26 PEX5 GPD1 DMPK CALR CNP EMC3 TRIP10 APLP2 PRSS23 SEC61A1 PBX3 ARPC1B CAMK2G PRR5 HCK LAMC1 GLUL VDAC3 CHAF1B SULF1 TUBB6 PPP3CB EIF3D ITGAM CYBA MYBPC1 ARRB2 TRMT5 COL5A1 SIGLEC1 PRUNE2 ERAP2 PARP4 ATP1B1 MYOF MYBPH FKBP9 STIMATE RNASET2 HNMT SLC4A2 UBE2S GRN TGM5 ZNF207 BTBD2 EGLN1 LSP1 NES LOXL1 THTPA ALDH1L1 COL1A1 RBM47 OPA1 PLXDC1 COL14A1 PIP4K2A PLEKHA4 CD52 TNFRSF21 FKBP11 FBLN5 RGS2 DDN MAPT BANF1 LDB3 ZBTB16 LY96 HPN ABL1 DLGAP4 EHD4 ATP1B3 DRG1 CSTB MAPKAPK3 LILRB2 CORO1A FAN1 CNDP2 THBS2 FGFR4 ANKRD28 MAN2B1 FYN LAMB2 SEC61B PTMA SCAPER CALCOCO2 ANKRD10 MYH8 MYL5 JUP MCRS1 CAPN2 TNC NHP2 PABPC3 COL5A2 PSAP FRZB ACP5 ALOX5AP CDK18 BHLHE40 AP2S1 IRF8 TUBB2A MLYCD PLD3 DBN1 CAPG PITRM1 APLNR SLC30A1 KDM5D RPL41 SERPINA3 PLPPR4 MCTP1 MAOB GANAB CTSK C1QA MAPRE1 CRISPLD2 CRIP2 CEPT1 FSTL1 TNFRSF1B DDIT4 PXDN FCGR2B CREBL2 ST6GALNAC4 GPATCH8 FOLR2 LGALS9 ITGB1BP2 VASH1 ATP2A1 FCER1G FBP2 CMTM6 TUBA4A AMFR CCL2 H2BC21 MYH1 OLFML2B SYNM CLEC10A SPATS2L SCN4A BST2 MAP3K5 COL4A3 PIEZO1 PLXNA1 LAMA5 NCF4 C1orf21 NCALD BCL6 SDR39U1 PLXNB2 GOT2 MYL9 CNBP CST3 P3H1 SPSB3 PTPRC PPIA ITGA7 MYDGF SRGN TBXAS1 CDC42SE1 E2F3 SLC29A2 HMGCS2 MAN1C1 PAIP2B OLFML3 JAM3 ALDH1A3 CAMK2N1 CRY2 ARID5B COL6A1 CYBC1 GPSM2 TRIM32 PRKAR2A CTSB C2CD2 LGALS3 COL15A1 MYL6B THBS3 ARPC5 TGFBI KAT5 GPR75 SCT TRAF5 TYROBP C1QTNF3 C1R VIM GLT8D2 CLEC7A ATP1A2 PLSCR1 EMCN NOTCH2 ERGIC3 UPK3A SPARCL1 JAG1 RPL3L IFI16 BACE2 PTPRK SRSF6 STMN2 SLC25A6 COQ8A ANKRD1 CTSS VWA5A GTF2IRD1 ADA2 RPS18 CD63 H2AC6 NFKBIA MFAP4 COL16A1 PENK LAPTM5 PLTP BBLN IRS2 HTRA1 MIF U2AF1 LEPROTL1 TMSB4X A2M CLIC4 S100A13 EIF1 PPIB EEF1A2 CEBPB NME1 TIMM8B VCAN EPB41L3 NRDC GUK1 CD81 CYP1B1 PLA2G2A DUSP1 UBAP1 SAMM50 VCAM1 FRS3 GPRASP1 SLC20A2 CD14 RAB31 PROS1 GUSB EEF2 KIAA0930 PIEZO2 MS4A4A ENSA THEMIS2 CAVIN3 PRKAB2 IQGAP2 MXRA5 SCPEP1 RASSF2 HLA-DPB1 RNF123 BEX3 CDK4 MRC1 H1-2 PNMA8A PANX1 SVIL TUBA1C HADHB MAP3K11 MYL11 CEBPD HLA-DQA1 IFNGR1 FZD10 LYZ ROCK1 C3 LGMN MGLL CILP CTSH ANGPTL2 NFE2L1 IER3 SMS NFIX AQP4 DMBT1 THY1 COL5A3 WDR44 TOB2 JAM2 COX10 MMP2 LGALS3BP ACACB TIMP1 CSRP3 FOXO3 SAT1 ULK1 MACF1 AKT1 PRIM1 S100A4 PUDP FIBP VASH2 FBN1 ATP2B2 FLNC SERPINE2 ZER1 MYO1F KIF13B CHSY1 ENO1 UBC CAPNS1 ANXA1 PFKM SUOX EIF4B KAT6B CD24 RASSF4 CD93 RNH1 HLA-DMA TBC1D16 PRCP TREM2 C7 LIMCH1 KIF3B TLE1 HSPB7 ARG2 JPT1 FKBP5 DOK2 GYS1 NCF2 PFN1 RHOB FHL2 SLC15A3 TMEM45A CHRNA1 COL1A2 DYNLL1 PLA2G15 C1S ZFP36L2 CPVL TAPBP LRRC8D ST6GALNAC2 PDK4 TPSB2 CYP2J2 HSP90B1 MS4A6A STAB1 SERPINH1 SETD3 NAGK APOE CAPN6 FZD6 NBL1 USP9Y PLAU GALNT7 TMOD1 ARB2A IGFBP7 CFLAR ARPP21 BCAP31 BTG1 SLC38A10 COL4A2 TMEM214 PREPL DNAJC7 TMEM176B AHNAK2 REEP1 LGALSL MCUB CLIC1 COL4A1 TRIM38 MYOT MAP7D1 GBF1 NLRX1 THBS1 MYL1 IDE INPPL1 CKB TSPO ABCF1 MAGED2 TCIRG1 DCHS1 TPST1 COL6A3 TDO2 CXCL12

Column: Table4.xlsx-Sheet_1-Unnamed_1
Genes (85): SLC14A1 PFN2 TYW5 ZFP82 ELF2 YOD1 DPH2 RRAS2 CPAMD8 SLC24A3 WDR46 NINJ2 SLC16A5 CAT DNAJA4 FAM222B SNN UBA6 ELL2 NCOA4 LRP11 SELENOS NREP IFIT1 DCLRE1A ANK3 PRKCA WIPF3 FAM43A ATP5PF ABLIM1 ARK2N SLC26A11 SLF2 DIAPH1 DDIT4L WDR25 IL31RA YWHAG SIK3 FYTTD1 KIAA0513 GLRX2 DAAM2 LARGE1 SHB POU5F1B SMARCD1 RELB ADAT1 TOGARAM1 VPS72 POLR3A DNLZ ABCC1 TNFRSF12A TET1 SAMHD1 BTN3A1 NDRG4 SLC7A8 RAB40B RNPEP MPRIP MMADHC COL21A1 FKTN HOXC5 AGO3 WIPI1 BLOC1S2 UPP1 LMCD1 RHOBTB3 ZXDA HTATIP2 INTS7 XIRP1 SLC4A4 PRKD3 DNAJC12 RNF115 ATP10D IBSP GTF3A

Column: Table4.xlsx-Sheet_1-Unnamed_2
Genes (9): ROBO1 ITGAE P2RX5 CALU HSP90AB1 ICMT CCDC86 AGT USP18

Column: Table1.xlsx-Sheet1-Table_S1_Kinic-related_gene_list
Genes (82): CYP2C19 AOC1 CYP2B6 XPO5 PPID CYP1A2 SEMA3E INTS2 MPHOSPH9 CCDC30 UBA6 INHA ZEB2 KIF27 KAT5 INTS12 NPY5R BNC1 CYP2E1 NAT1 IFFO2 LMAN1 CYP2A6 ASTN2 DUX1 FASN GPT CYP2D6 CAT GPD2 MAFK XPO1 TST BACH1 MLPH ARHGAP23 NEFM TNF CDKN2A CD79A EPHB4 ARMH3 CYP2C8 GSTP1 MCM3AP CCDC88B CYP3A4 TAF7L RBM27 NR1I2 C3orf18 HR GIMD1 TFCP2 NEU1 SLC17A5 CDYL2 EEA1 HLA-B HDAC6 LTB CD44 ZGRF1 ABCB1 CAPN7 HIPK1 MINK1 HDAC3 GSTT1 CYP2C9 ALB IFNG TFDP2 GSTM1 NOS2 G6PD RPS6KB2 AGGF1 BRD2 HDAC8 NAT2 TXNDC2
